Paper: PMC11195278
Source: Rummagene, which extracts columns of genes from supplementary tables. Genes are given as human symbols even where the study used another organism, and not in the table's order.

Column: nihpp-2024.06.11.598498v1.nxml-Table_1-Target
Genes (10): KRT20 PLEC CLDN8 TJP1 DSG2 DSP KRT8 CDH1 DSC2 ACTN4
